Source: Rummagene, which extracts columns of genes from supplementary tables. Genes are given as human symbols even where the study used another organism, and not in the table's order.

Genes (11): ADAT2 ADAT3 DDX1 ERN1 PUS1 PUS7 RTRAF TRMT6 TSEN34 TSEN54 TSLIG3B
Column: v1.xml-TABLE_1-Unnamed_0

Paper: PMC12530127
